Paper: PMC11515916
Source: Rummagene, which extracts columns of genes from supplementary tables. Genes are given as human symbols even where the study used another organism, and not in the table's order.

Column: ADVS-11-2404904-s002.docx-3-Human_Gene
Genes (16): ANGPTL4 CCL5 CD44 CLDN2 CXCL1 FGF5 GAPDH GLI2 KMT2A KMT2C MMP1 PDK1 PTHLH SETD7 SNAI1 ZNF8

Column: ADVS-11-2404904-s001.xlsx-FC_5_FDR_0_001_PPI-symbol
Genes (1817): AATF ABCA1 ABCD3 ABCE1 ABCF1 ABCF2 ABHD12 ABLIM1 ABLIM3 ABT1 ACADM ACIN1 ACOT9 ACSL3 ACTBL2 ACTL6A ACTN1 ACTN4 ACTR1A ACTR2 ACTR3 ADAM10 ADAMTS17 ADAR ADNP AFF4 AFG2A AFG3L2 AGK AGO1 AGO2 AGO3 AGPS AGRN AHCY AHNAK AIFM1 AIMP2 AKAP17A AKAP8 AKAP8L AKR1B1 ALDH18A1 ALDH1B1 ALDH3A2 ALDH5A1 ALDH7A1 ALDOA ALKBH5 ALMS1 ALYREF AMMECR1L ANGPTL4 ANK2 ANKRD11 ANLN ANXA1 ANXA6 AP1M1 AP2A1 AP2A2 AP2B1 AP2M1 AP2S1 API5 APMAP APOA1 APOB APOBEC3B APOC3 APOE APP AQR ARCN1 ARF4 ARG1 ARGLU1 ARHGAP21 ARHGAP31 ARHGAP32 ARHGDIA ARHGEF17 ARHGEF2 ARL1 ARMCX1 ARMCX3 ARPC1B ARPC2 ARPC4 ASPH ATAD2 ATAD3A ATAD3B ATAT1 ATL3 ATP1A1 ATP2A2 ATP5F1A ATP5F1B ATP5F1C ATP5F1D ATP5MF ATP5PB ATP5PO ATXN2 ATXN2L AUNIP AURKA AURKB AXL AZGP1 B3GALT6 BAG2 BAG3 BAG4 BAIAP2 BANF1 BASP1 BAZ1A BAZ1B BBX BCAS2 BCLAF1 BIN3 BIRC2 BLM BMP10 BMP2K BMS1 BOP1 BRD9 BRIX1 BSG BTBD1 BTBD2 BTN1A1 BUB3 BUD13 BUD31 BYSL C11orf98 C1QBP C1orf35 C3 C6orf132 CAAP1 CACNA1S CACTIN CACYBP CAD CALCOCO2 CALML5 CALR CALU CAMK2D CAMK2G CANX CAP1 CAPRIN1 CAPZA1 CAPZA2 CAPZB CASC3 CASP14 CAV1 CAVIN1 CAVIN2 CAVIN3 CBLL1 CBX3 CBX4 CBX5 CBX8 CBY2 CCAR2 CCBE1 CCDC102A CCDC120 CCDC137 CCDC34 CCDC47 CCDC59 CCDC86 CCDC9 CCDC9B CCN1 CCN2 CCNL1 CCNT1 CCSER2 CCT2 CCT3 CCT4 CCT5 CCT6A CCT7 CCT8 CD2BP2 CD44 CD58 CDC27 CDC37 CDC40 CDC5L CDC73 CDCA7L CDCA8 CDIPT CDK1 CDK12 CDK13 CDK9 CDKN2AIP CDSN CDYL CEBPZ CENATAC CENPB CENPU CENPV CEP170 CFAP20 CFL1 CGAS CGGBP1 CHAMP1 CHCHD3 CHD1 CHD1L CHD2 CHD3 CHD4 CHERP CHLSN CHMP4B CHTOP CIMIP5 CIRBP CIRSR CIT CKAP2 CKAP4 CKAP5 CKB CLASP1 CLASP2 CLIC1 CLINT1 CLK1 CLK2 CLK3 CLK4 CLTA CLTC CLUH CMAS CMSS1 CMTR1 CNBP CNKSR3 CNN2 CNN3 CNP COBL COIL COL13A1 COL8A1 COLGALT1 COP1 COPA COPB1 COPB2 COPE CORO1C CORO2A CORO2B CPEB4 CPSF1 CPSF4 CPSF6 CPSF7 CPT1A CRIM1 CRIP2 CRNKL1 CS CSDE1 CSNK1G3 CSRP1 CSRP2 CSTA CSTB CSTF1 CSTF3 CTDSPL2 CTNND1 CTPS1 CTR9 CTSA CTSB CTSZ CTTN CUL1 CWC22 CWC25 CYC1 CYLD DAP3 DAPK3 DARS1 DAZAP1 DBN1 DBR1 DCAF13 DCAF7 DCD DCTN4 DDB1 DDOST DDX1 DDX10 DDX17 DDX18 DDX21 DDX23 DDX24 DDX27 DDX28 DDX31 DDX39A DDX39B DDX41 DDX42 DDX46 DDX47 DDX49 DDX5 DDX50 DDX51 DDX52 DDX54 DDX55 DDX56 DDX6 DDX60L DEF6 DERL1 DGAT1 DHCR24 DHCR7 DHRS7B DHX15 DHX16 DHX30 DHX33 DHX35 DHX36 DHX37 DHX38 DHX57 DHX8 DHX9 DIABLO DIMT1 DIS3 DKC1 DLST DMAP1 DMBT1 DNAJA1 DNAJA2 DNAJA3 DNAJB11 DNAJB12 DNAJB6 DNAJC10 DNAJC13 DNAJC16 DNAJC19 DNAJC9 DNMT1 DNTTIP2 DPF2 DPM1 DRG1 DROSHA DSC1 DSC3 DSG1 DSG2 DSP DTX2 DUSP11 DYNC1I2 DYRK1A EBNA1BP2 ECH1 ECM1 ECT2 EDIL3 EED EEF1A2 EEF1B2 EEF1D EEF1G EEF2 EFHD2 EFTUD2 EGFL7 EGLN1 EHD1 EIF2AK2 EIF2B4 EIF2S1 EIF2S2 EIF3A EIF3B EIF3D EIF3E EIF3F EIF3I EIF3K EIF3L EIF4A1 EIF4A3 EIF4B EIF4E EIF4E2 EIF4G1 EIF5B EIF6 ELAVL1 ELOA ELOB ELOC EMD EMG1 ENO1 EPHA2 EPRS1 ERBIN ERC1 ERCC3 ERH ERLIN1 ESF1 ESS2 ESYT1 ESYT2 EWSR1 EXD2 EXOSC1 EXOSC10 EXOSC2 EXOSC3 EXOSC4 EXOSC5 EXOSC6 EXOSC7 EXOSC8 EXOSC9 EXT2 EZH2 F2 FABP5 FADS2 FAM111A FAM120A FAM120B FAM168A FAM76B FAM91A1 FAR1 FARSA FASN FAU FBL FBLL1 FBXO11 FBXO28 FBXO5 FEN1 FGG FHL2 FHL3 FIP1L1 FIZ1 FKBP8 FLG FLG2 FLII FLNA FLNB FLNC FLOT1 FLOT2 FMR1 FRG1 FRMD4A FRMD6 FSCN1 FTH1 FTL FTSJ3 FUBP1 FUBP3 FUS FXR1 FXR2 FYTTD1 G3BP1 G3BP2 GADD45GIP1 GALNT3 GANAB GAPDH GAPDHS GAR1 GATAD2A GATAD2B GDI2 GEM GEN1 GFM2 GFPT1 GGA2 GGCT GIGYF2 GLI4 GLYR1 GNA11 GNAI2 GNAI3 GNAO1 GNL2 GNL3 GNL3L GOT2 GPATCH2L GPATCH4 GPBP1L1 GPI GPRC5A GRN GRSF1 GRWD1 GTF2H1 GTF2H4 GTF2I GTF3C2 GTF3C3 GTPBP2 GTPBP4 GUCD1 H1-0 H1-10 H4C1 HACD3 HADHA HADHB HASPIN HCFC1 HDAC1 HDAC2 HEATR1 HELLS HERC2 HIC2 HIVEP2 HLA-C HLTF HMG20A HMGA1 HMMR HNRNPA0 HNRNPA2B1 HNRNPA3 HNRNPAB HNRNPC HNRNPD HNRNPDL HNRNPF HNRNPH1 HNRNPH2 HNRNPH3 HNRNPK HNRNPL HNRNPM HNRNPR HNRNPU HNRNPUL1 HNRNPUL2 HP1BP3 HPRT1 HRNR HS2ST1 HSD17B11 HSD17B12 HSD17B4 HSP90AA1 HSP90AB1 HSP90B1 HSPA1L HSPA4 HSPA5 HSPA6 HSPA8 HSPA9 HSPB1 HSPD1 HSPE1 HSPH1 HTATSF1 HTRA2 IDH3B IFI16 IGF2BP2 IGF2BP3 IGFBP1 IGFBP3 IGFBP7 IGLL5 IK IKBIP IKZF5 ILF2 ILF3 IMMT IMP3 IMP4 IMPDH2 INCENP INTS6 IPO4 IPO5 IQGAP1 IRS1 ISG15 ISG20L2 ISY1 ITIH2 JCHAIN JUP KANK2 KARS1 KAT7 KCNAB2 KCTD6 KDELR1 KDELR2 KDM1A KDM2A KEAP1 KHDRBS1 KHDRBS3 KHSRP KIAA1671 KIF14 KIF18A KIF18B KIF20A KIF22 KIF23 KIF2A KIF2C KIFC1 KLF10 KLF12 KLF13 KLF16 KLF3 KLF4 KLF5 KLF6 KLHL12 KNOP1 KNSTRN KPNA2 KPNB1 KPRP KRI1 KRR1 KRT1 KRT14 KRT16 KRT17 KRT18 KRT19 KRT2 KRT5 KRT6A KRT6B KRT6C KRT7 KRT72 KRT77 KRT78 KRT8 KRT80 KRT9 KTN1 LACTB LAMA5 LAMB1 LAMB2 LAMB3 LAMC1 LAMC2 LAMTOR1 LARP1 LARP4 LARP4B LARP7 LAS1L LASP1 LBR LDHA LDHB LEMD2 LEMD3 LENG8 LETMD1 LGALS1 LGALS3BP LGALS8 LIG3 LIMA1 LIMCH1 LIMD1 LIMS1 LLPH LMF2 LMNA LMNB1 LMNB2 LMO7 LOXL2 LPCAT1 LPL LPP LRPPRC LRRC59 LRRC7 LRRFIP2 LSG1 LSM12 LSM14A LSM2 LSM8 LTV1 LUC7L LUC7L2 LUC7L3 LUZP1 LYAR MACROH2A1 MAD2L1 MAGEB2 MAGT1 MAK16 MAP1B MAP3K20 MAP7D1 MAP7D3 MARCKS MARK2 MARK3 MAT2A MATR3 MAZ MBD3 MBNL1 MBOAT7 MCM5 MCM7 MCOLN1 MCRIP2 MCRS1 MDH2 MEAF6 MED1 MED4 MELK MEN1 METAP2 METTL17 MFAP1 MFGE8 MGST3 MISP MKI67 MKRN2 MLLT1 MMP14 MOGS MORC2 MOV10 MPG MPHOSPH10 MPHOSPH6 MPLKIP MPRIP MRE11 MRM3 MRPL11 MRPL14 MRPL16 MRPL22 MRPL37 MRPL38 MRPL4 MRPL54 MRPL58 MRPS12 MRPS14 MRPS15 MRPS22 MRPS23 MRPS26 MRPS27 MRPS34 MRPS7 MRTO4 MSH2 MSH6 MSI2 MSMO1 MSN MT-CO2 MTA2 MTCH1 MTCH2 MTDH MTHFD1 MTPAP MTREX MVP MYADM MYBBP1A MYCBP MYEF2 MYH10 MYH11 MYH14 MYH9 MYL6 MYL6B MYO18A MYO1B MYO1C MYO1E MYO6 N4BP2 NACA NADK NAMPT NAP1L1 NAT10 NCAPD3 NCAPG2 NCBP1 NCBP2 NCBP3 NCKAP1 NCLN NCOA5 NDE1 NDUFA10 NDUFA13 NDUFA9 NDUFB10 NDUFB11 NDUFB4 NDUFS3 NDUFS5 NEURL4 NEXN NFX1 NFXL1 NGDN NHP2 NIFK NIP7 NIPSNAP1 NKRF NLE1 NME1 NME7 NMNAT1 NOB1 NOC2L NOC3L NOC4L NOL10 NOL11 NOL6 NOL7 NOL9 NOLC1 NOM1 NONO NOP14 NOP16 NOP2 NOP53 NOP56 NOP58 NOP9 NOSIP NPM1 NR2F2 NRP1 NSA2 NSD2 NSDHL NSRP1 NT5E NUCLEOLIN NUDT16L1 NUDT21 NUFIP2 NUMA1 NUMB NUP153 NUP42 NUP93 NUSAP1 NVL NXF1 OAT OCIAD2 OMG OSBPL10 OSBPL11 OSBPL9 OTUD4 OTX1 OVCH1 P4HA1 P4HA2 P4HB PA2G4 PABPC1 PABPC4 PABPN1 PAF1 PAICS PAK1IP1 PALM2AKAP2 PAM16 PAN3 PARL PARN PARP1 PARP12 PARP2 PARS2 PAXBP1 PBRM1 PCBP1 PCBP2 PCDH20 PCDHGA7 PCF11 PCMT1 PCNA PDCD11 PDCD6IP PDHB PDIA3 PDIA4 PDIA6 PDLIM2 PDLIM4 PDLIM5 PDLIM7 PDS5A PDS5B PDZD11 PEBP1 PELP1 PERP PES1 PFKP PFN1 PGAM1 PGAM5 PGK1 PHB1 PHB2 PHC2 PHF10 PHF14 PHF3 PHF6 PHF8 PHGDH PHIP PHLDB2 PHRF1 PI4K2B PINX1 PIP PIP5K1A PKM PKP2 PKP3 PLAT PLAU PLCD3 PLEC PLEKHA5 PLEKHA6 PLK1 PLOD1 PLOD2 PLP2 PLRG1 PLS1 PNN PNO1 PNPLA6 PNPT1 POGZ POLD3 POLDIP2 POLDIP3 POLR1A POLR1B POLR1C POLR1E POLR1G POLR2A POLR2B POLR2C POLR2E POLR2H POLR2I POLRMT POM121 POM121C POP1 POP4 POP5 PPA1 PPAN PPHLN1 PPIB PPIE PPIG PPIH PPIL1 PPIL2 PPIL3 PPIL4 PPM1F PPP1CA PPP1CB PPP1CC PPP1R10 PPP1R12A PPP2R1A PPP2R3A PPWD1 PRC1 PRDX2 PRDX3 PRDX4 PRDX6 PRH1 PRKCSH PRKDC PRKRA PRMT1 PRNP PROSER2 PRP4K PRPF19 PRPF3 PRPF31 PRPF38A PRPF38B PRPF4 PRPF40A PRPF6 PRPF8 PRR11 PRR14 PRRC2A PRRC2B PRRC2C PRSS3 PSAP PSIP1 PSMA2 PSMA3 PSMA4 PSMA5 PSMA6 PSMB1 PSMB2 PSMB4 PSMB5 PSMC1 PSMC2 PSMC5 PSMD11 PSMD13 PSMD14 PSMD2 PSMD3 PSMD7 PSME3 PSPC1 PTBP1 PTBP3 PTDSS1 PTGES2 PTPN1 PUF60 PUM3 PURA PURB PWP1 PWP2 PXN PYGL QPCTL R3HDM1 RAB10 RAB11FIP5 RAB13 RAB18 RAB34 RAB35 RAB7A RACGAP1 RACK1 RAE1 RAI1 RAI14 RALY RAMAC RAN RANBP2 RANGAP1 RAP1GDS1 RARS1 RAVER1 RBBP4 RBBP6 RBBP7 RBBP8 RBM10 RBM12B RBM14 RBM15 RBM15B RBM17 RBM19 RBM22 RBM25 RBM27 RBM28 RBM3 RBM34 RBM39 RBM4 RBM42 RBM45 RBM4B RBM5 RBM6 RBM7 RBM8A RBMS2 RBMX RBMX2 RBMXL1 RCC1 RCL1 RCN1 RCN2 RCOR1 RCOR3 RECQL5 REEP4 REPIN1 REPS1 RER1 REXO4 RFC1 RFC2 RFC3 RFC4 RFC5 RFTN1 RHEB RHOBTB3 RHOG RIF1 RING1 RIOK2 RIOX1 RIOX2 RMP64 RNF114 RNF2 RNF20 RNH1 RNMT RNPS1 ROCK1 ROCK2 RP9 RPA1 RPA2 RPA3 RPE RPF1 RPF2 RPL10A RPL11 RPL12 RPL13 RPL13A RPL14 RPL15 RPL17 RPL18 RPL18A RPL19 RPL21 RPL22 RPL22L1 RPL23 RPL23A RPL24 RPL26 RPL26L1 RPL27 RPL27A RPL28 RPL29 RPL3 RPL30 RPL31 RPL32 RPL34 RPL35 RPL35A RPL36 RPL36A RPL36AL RPL37A RPL38 RPL4 RPL5 RPL6 RPL7 RPL7A RPL7L1 RPL8 RPL9 RPLP1 RPLP2 RPN1 RPN2 RPP30 RPP38 RPP40 RPS10 RPS11 RPS12 RPS13 RPS14 RPS15 RPS15A RPS16 RPS17 RPS18 RPS19 RPS19BP1 RPS2 RPS20 RPS23 RPS24 RPS25 RPS27 RPS27L RPS29 RPS3 RPS3A RPS4X RPS5 RPS6 RPS7 RPS8 RPS9 RPSA RRAS2 RRBP1 RRP1 RRP12 RRP15 RRP1B RRP36 RRP7A RRP8 RRP9 RRS1 RSBN1 RSF1 RSL1D1 RSL24D1 RSRC1 RTCB RTF2 RTKN RTN4 RTRAF RUVBL1 RUVBL2 RXRB S100A7 S100A8 S100A9 SACK1D SAFB SAFB2 SAMD4A SAMHD1 SAP18 SAP30BP SART1 SART3 SAV1 SBSN SCAF1 SCAF11 SCAF4 SCAF8 SCAMP3 SCAND1 SCARF1 SCARF2 SCCPDH SCNM1 SDAD1 SDCBP SDE2 SDF2 SDHA SEC13 SEC16A SEC23A SEC23B SEC61B SEH1L SEMA7A SENP1 SENP3 SERBP1 SERPINB12 SERPINB3 SERPINE1 SERPINH1 SF1 SF3A1 SF3A2 SF3A3 SF3B1 SF3B2 SF3B3 SF3B4 SF3B5 SF3B6 SFPQ SFXN1 SFXN3 SGPL1 SH3BGRL2 SHB SHMT1 SHMT2 SINHCAF SIPA1L1 SIPA1L3 SKI SKIL SKP1 SLAIN2 SLC16A3 SLC1A5 SLC25A1 SLC25A10 SLC25A11 SLC25A12 SLC25A13 SLC25A24 SLC25A3 SLC25A32 SLC25A4 SLC25A5 SLC25A6 SLC2A1 SLC3A2 SLTM SLU7 SLX9 SMAD2 SMAD3 SMAD4 SMARCA1 SMARCA2 SMARCA4 SMARCA5 SMARCD2 SMC1A SMC2 SMC3 SMCHD1 SMG6 SMN1 SMNDC1 SMTN SMU1 SNAI1 SNAP23 SNAPC1 SND1 SNIP1 SNRNP200 SNRNP40 SNRNP70 SNRPA SNRPA1 SNRPB2 SNRPC SNRPD1 SNRPD2 SNRPD3 SNRPE SNTB2 SNU13 SNW1 SOAT1 SOD2 SON SORBS2 SP1 SP110 SP2 SP3 SPAG5 SPATA2 SPATS2 SPATS2L SPCS2 SPECC1 SPECC1L SPEN SPOP SPOPL SPOUT1 SPP2 SPTAN1 SPTBN1 SPTBN4 SQOR SQSTM1 SRBD1 SREK1 SRFBP1 SRP14 SRP68 SRP72 SRP9 SRPK1 SRPRA SRPRB SRRM1 SRRM2 SRRT SRSF1 SRSF10 SRSF11 SRSF2 SRSF3 SRSF4 SRSF5 SRSF6 SRSF7 SRSF8 SRSF9 SSB SSBP1 SSR1 SSR3 SSR4 SSRP1 STARD13 STAU1 STAU2 STIP1 STK3 STK4 STON2 STRAP STRBP STT3A STT3B SUB1 SUGP2 SUN1 SUN2 SUPT16H SUPV3L1 SURF4 SURF6 SUZ12 SVIL SYCP1 SYF2 SYNCRIP SYNPO SYPL1 TAB1 TAF15 TAF1A TAF1B TAF1C TAF2 TAGLN2 TARDBP TASOR TASOR2 TBC1D4 TBK1 TBL2 TBL3 TCERG1 TCF20 TCHP TCOF1 TCP1 TDRD3 TECR TEFM TENT4A TENT4B TERF2 TERF2IP TEX10 TFAM TFB1M TFG TFIP11 TFRC TGFB1 TGFB2 TGFBI TGM2 TGM3 THAP11 THBS1 THOC1 THOC2 THOC3 THOC5 THOC6 THOC7 THRAP3 THUMPD3 TIMM50 TIMP2 TIMP3 TJP2 TKT TMA16 TMCO1 TMED10 TMED5 TMED9 TMEM109 TMEM165 TMEM201 TMEM205 TMEM33 TMEM43 TMEM63B TMOD3 TMPO TMTC3 TNFAIP3 TNIP1 TNRC6A TNRC6B TNS2 TOE1 TOMM22 TOMM40 TOP1 TOP2A TOP2B TOP3B TOR4A TOX4 TP53 TPD52L2 TPI1 TPM1 TPM3 TPM4 TPT1 TPX2 TRA2A TRA2B TRAF1 TRAF2 TRAF3 TRAM1 TRIM14 TRIM25 TRIM26 TRIM27 TRIM28 TRIM39 TRIM41 TRIM47 TRIM56 TRIM8 TRIP12 TRIP6 TRMT1L TSLIG2 TSLIG3A TSLIG3B TSR1 TTC29 TUBA4A TUBAL3 TUBB TUBB3 TUBB4A TUBB4B TUBB6 TUFM TUSC3 TWF1 TWNK TXNDC5 U2AF1 U2AF2 U2SURP UBAP2L UBR4 UBTF UGT8 UHRF1 UPF1 UPF3B UQCC1 UQCRC2 USP10 USP22 USP36 USP39 UTP11 UTP14A UTP15 UTP18 UTP20 UTP25 UTP3 UTP4 UTP6 UTS2 VAMP5 VANGL1 VCP VDAC1 VDAC2 VEGFC VEZF1 VIM VIRMA VRK1 VRK2 VTN WAC WBP11 WBP4 WDR1 WDR11 WDR12 WDR18 WDR26 WDR3 WDR33 WDR36 WDR43 WDR46 WDR5 WDR6 WDR74 WDR75 WDR76 WDR77 WDR82 WDR83 WIZ WNT5B WTAP XAB2 XPNPEP3 XRCC1 XRCC4 XRCC5 XRCC6 XRN2 YBX1 YBX3 YIF1B YJU2B YLPM1 YME1L1 YTHDC1 YTHDC2 YTHDF1 YTHDF2 YTHDF3 YWHAB YWHAE YWHAG YWHAZ YY1 ZBTB11 ZBTB22 ZBTB43 ZBTB7A ZBTB8A ZBTB9 ZC3H11A ZC3H12C ZC3H13 ZC3H14 ZC3H15 ZC3H18 ZC3H7A ZC3H8 ZC3HAV1 ZCCHC10 ZCCHC2 ZCCHC3 ZCCHC4 ZCCHC8 ZCCHC9 ZEB1 ZFP36 ZFP36L1 ZFP36L2 ZFP91 ZFR ZG16B ZIC2 ZKSCAN4 ZKSCAN8 ZMAT2 ZMYND11 ZNF106 ZNF134 ZNF143 ZNF16 ZNF180 ZNF184 ZNF185 ZNF207 ZNF217 ZNF22 ZNF24 ZNF263 ZNF281 ZNF319 ZNF326 ZNF346 ZNF384 ZNF395 ZNF436 ZNF444 ZNF501 ZNF512 ZNF564 ZNF581 ZNF592 ZNF593 ZNF598 ZNF609 ZNF622 ZNF638 ZNF644 ZNF668 ZNF696 ZNF76 ZNF775 ZNF787 ZNF8 ZNF800 ZNF813 ZNHIT6 ZSCAN16 ZSCAN21 ZSCAN25 ZSCAN26 ZSCAN29 ZSCAN30 ZSCAN9

Column: ADVS-11-2404904-s001.xlsx-FC_5_FDR_0_001_PPI-Known_interactor
Genes (86): AATF APMAP APOB APP ATXN2L BAG3 BUB3 CAMK2G CDC27 CDK9 CPSF7 CTCF CUL1 DCAF7 DDX3X DDX5 DHX8 DNAJA2 DYRK1A EIF4B ERBIN EZH2 FHL2 FHL3 FLNA HDAC1 HNRNPK HSPA4 IRS1 KDM2A KLF5 KPNB1 LEMD3 MED4 MEN1 MTA2 NUP153 PABPC1 PARP1 PDLIM5 PHC2 PPIE PPP2R1A PRKDC PRNP PSMB1 PSMD11 PSPC1 RAB11FIP5 RBM14 RIOK2 RNMT RPA1 RPL3 RPL4 RPLP0 SKI SKIL SKP1 SLC25A12 SMAD2 SMAD3 SMAD4 SMARCA4 SNRNP70 SNW1 SP1 SPTBN1 SQOR SQSTM1 STRAP SUB1 SUZ12 TAF2 TCP1 TGFB1 TGM2 TP53 TRIM25 U2AF2 XRCC5 XRCC6 YTHDF2 YY1 ZEB1 ZMYND11
